Gene lists read by software from the paper's tables and supplementary files (Rummagene). Names were converted to human gene symbols, whatever the organism studied; row order is not kept.

Genes (79): RPL39, PTBP1, MRPS25, RPL3, RSU1, RPS14, RPS2, RPS8, SACK1D, PFN1, RPSA, TUBA1B, SHCBP1, RPLP1, RPL5, HINT1, NWD1, PPIA, ATG10, EEF1G, NDUFV2, AIRE, RPL10, RPS19, TRIM14, EEF1D, RPS5, RPLP2, RPS10, ENO1, RPS3A, RPL35A, RPL7A, UBC, ARSK, EEF1A1, FAU, TMSB4X, ZYG11B, XPNPEP3, KBTBD6, VASP, BTF3, RPL24, RPS7, RPS21, RPL41, SP100, RPS4X, RPL35, RACK1, TMSB10, MIF, RPS27A, GAPDH, TPT1, RPS16, CEP135, UBB, NDUFAF7, METTL2A, AHR, RPS9, SLC7A11, RPS23, RPS28, NOP53, ACTB, ACADVL, ZNF91, PABPC1, NPM1, RPS25, ATP5F1B, RPL27, PTMA, PIP4K2B, RPL13A, RPL21
Column: gkp942_nar-01243-met-k-2009-File014.xls-Table_S1-Unnamed_46
Caption: [Supplementary Data]

Genes (77): SHCBP1, RPL35A, ENO1, APOBEC3A, RPLP2, RPS16, METTL2A, RPLP1, RSU1, HINT1, TRIM14, ZNF91, ARSG, ARSK, ATG10, ACADVL, RPS15A, NAA40, RPS7, ZYG11B, RPS19, RPS2, SLFN13, ACTB, RPL3, RPS23, UBC, RPL7A, RPS3A, NWD1, RPL5, NOP53, RPL21, RPL10, TMSB10, EEF1D, RPL13A, SP100, RPSA, TUBA1B, RPL24, NPM1, RPS8, RPS21, BTF3, VASP, KBTBD6, NDUFAF7, RPS5, RPS4X, AIRE, RPS25, RPS14, RPL39, EEF1A1, RPS27A, RACK1, FAU, TUT1, RPS10, NDUFV2, TSLIG3B, ATP5F1B, RPL23A, PABPC1, RPS9, PTBP1, HNRNPA1, RPL27, SLC7A11, GAPDH, RPL35, TPT1, PFN1, ZNF346, GARS1, XPNPEP3
Column: gkp942_nar-01243-met-k-2009-File014.xls-Table_S1-Unnamed_48
Caption: [Supplementary Data]

Genes (66): RACK1, ENO1, KBTBD6, RPL3, SP100, RPS21, HINT1, SHCBP1, RPS19, APOBEC3A, EEF1D, RPL27, NOP53, RPL41, RPSA, RPS10, RSU1, VASP, TPT1, RPL39, RPS5, EEF1A1, RPS28, EEF1G, FAU, PIP4K2B, ACADVL, MT-CO2, RPL13A, RAD51B, BTF3, UBC, PTBP1, NPM1, PFN1, SLC7A11, ATP5F1B, NDUFV2, MIF, PABPC1, ACTB, RPS3A, RPS9, UBB, RPS4X, ATG10, TUBA1B, AHR, RPL24, RPL35A, HNRNPA1, RPL23A, NDUFAF7, RPL35, RPLP1, RPS8, RPS2, RPLP2, RPS14, GAPDH, RPS7, ZNF91, RPS23, RPL5, AIRE, TMSB10
Column: gkp942_nar-01243-met-k-2009-File014.xls-Table_S1-Unnamed_51; gkp942_nar-01243-met-k-2009-File014.xls-Table_S1-Unnamed_68
Caption: [Supplementary Data]

Genes (35): RBBP9, ZYG11B, MOG, ZNF346, BMPR2, RPLP1, UBC, METTL2B, GUCA1B, GRK3, RPS27A, C14orf119, MEGF9, NPM1, EEF1G, PARD6G, ZMAT3, RPS15A, GTF2IRD2, RPS2, PURB, METTL16, RPL21, GINS1, EEF1A1, RPSA, HMGB1, RPS9, RPS7, COA8, MREG, UBB, NAA40, TMIGD2, RPL13A
Column: gkp942_nar-01243-met-k-2009-File014.xls-Table_S1-Unnamed_54
Caption: [Supplementary Data]

Genes (64): AHR, ATP5F1B, TMSB10, EEF1A1, RPL35, NOP53, ZNF91, EEF1D, RPS19, RPL13A, RPL39, MIF, SHCBP1, RPL3, RSU1, PABPC1, RPS5, RPL5, TPT1, TUBA1B, VASP, ACTB, BTF3, GAPDH, ACADVL, RPS4X, RPL41, SP100, RPL27, RPLP2, PTBP1, RPS21, MT-CO2, PIP4K2B, RPS23, RPS14, RPLP1, UBB, RPS10, HNRNPA1, RPSA, RPS2, RPS3A, RPL24, UBC, RPS7, HINT1, RPS8, NPM1, NDUFAF7, FAU, SLC7A11, RPS9, RPS28, APOBEC3A, RAD51B, ATG10, RACK1, AIRE, RPL35A, ENO1, RPL23A, PFN1, EEF1G
Column: gkp942_nar-01243-met-k-2009-File014.xls-Table_S1-Unnamed_62
Caption: [Supplementary Data]

Genes (287): RAD54L, CCND1, RBM14, RECQL4, PAK1, ERCC5, MCM6, WDR33, BAG6, PARP1, PSMA3, DSCC1, SNRPD1, APOE, KIT, PSIP1, LSM6, FOXO4, MTHFD1, NUCLEOLIN, KPNB1, ELAC2, PSME3, SUMO1, NOLC1, GMPS, ZNF165, CEBPZ, HSPA2, MT1G, HDAC1, BCCIP, GEMIN7, POP1, EXOSC9, EXO1, ANXA2, APEX1, POLR1C, SNRPB, SRSF2, SP1, PXN, PRNP, ANAPC1, PPID, NPM1, CHEK2, CDC7, SNRPF, MRPS12, MUTYH, POLD2, FKBP3, STRBP, HNRNPK, RFC3, SIRT1, DHFR, NOP56, SNRPE, NACC1, MSH3, BLM, NTAQ1, NFKBIB, NOP58, NPPB, SNRPC, ORC1, CTBP2, TCOF1, COPS6, CCNB2, ITGB3BP, RPA3, GDF9, BIRC5, ZNF593, BCL2, CDC45, HNRNPAB, GRB7, TARBP2, STIP1, DCTPP1, EXOSC8, PTPN6, GEMIN6, TK1, CKS2, WRAP73, SET, PHC1, MSH6, SALL4, POLG2, SRSF1, DDX11, DHCR24, PAK3, NOC2L, PSMA6, HSPH1, STXBP3, PCNA, SNRPN, FUS, CCNB1, XRCC5, HSPA8, PPM1B, PFN1, LSM1, RPP40, FUBP1, ORC2, DIAPH1, PFDN6, SMN2, PASK, BUB1B, EXOSC3, DAZAP1, TMPO, NTHL1, GAR1, PCYT1B, PHB1, UNC119, TDP2, HPRT1, LCK, OTX2, SEPHS1, LUC7L3, TP53, MCM4, DPPA2, ZFP42, MCM5, PMF1, CXADR, PBX1, MBD2, HSPD1, MYB, CCNE1, PHF10, CHAF1A, STX3, ORC6, ATIC, AIMP2, FBL, SSB, HSPA9, COPS3, RASL11B, SOCS1, VAMP5, POP7, AURKB, BAK1, HAUS1, PLSCR1, RFC2, GOT2, RCHY1, GPRIN2, NUP50, NUP153, ARID3B, KAT7, PRMT5, PIAS2, RUVBL1, HMMR, FBP1, RND1, BIK, PTMA, HMGA1, MRE11, HDAC2, VASP, POU5F1, CASP6, LSM5, TUBA3C, HMGB1, RFC4, SMNDC1, TRIM28, NME1, TMSB4Y, PELP1, UNG, COIL, MYC, EXOSC7, ERBB3, MYBL2, MATK, NANOG, TNFRSF8, MSH2, TOE1, U2AF1, STXBP2, CASP9, PSMD11, DNMT3B, SMARCAD1, POLR1D, PLPP2, BRIX1, CDA, PPAN, SLC19A1, ARL4A, TNNI3, PA2G4, GADD45A, MCM10, CDK7, MCM2, RFC5, NUDT1, SUPT3H, RPA2, GNL3, RMND5B, HSPA14, PHGDH, CHEK1, RBPMS, SRSF3, EWSR1, WRN, CENPE, LRIF1, BYSL, MCM3, SIGLEC12, MYBBP1A, AATF, POP5, CDC25C, TPX2, POLQ, ACTA1, WDR77, HSP90AB1, PNN, FEN1, AURKA, RAD9A, LSM3, SPAG5, ARMC6, RPA1, CKS1B, GMNN, SNRPA, NLE1, SYNCRIP, WEE1, TRIP13, MRM3, ZNF281, DAXX, POLD1, HSPE1, KPNA2, RAD51, MNAT1, CCNA2, CDT1, ANP32A, CRIPTO3, TGIF1, PMAIP1, TCERG1, ANXA3, TRAIP, LSM4
Column: gkp942_nar-01243-met-k-2009-File014.xls-Table_S3-Unnamed_48
Caption: [Supplementary Data]

Genes (289): NOP58, TNFRSF8, BAK1, GPRIN2, PLPP2, NANOG, PMAIP1, POLR1C, GMPS, GMNN, PXN, SNRPC, COIL, POP1, STXBP3, RMND5B, SMARCC1, SRSF1, PHC1, SMNDC1, PTPN6, GOT2, PRNP, CASP6, NUP153, NOLC1, HSPA9, NUCLEOLIN, TARBP2, KPNA2, ANXA2, MCM5, GRB7, TMPO, POP7, DNMT3B, MRE11, MCM4, GAR1, HSPA2, SSB, ARID3B, NOC2L, HSPA14, ANAPC1, HSPH1, RFC5, APOE, SEPHS1, ORC2, NTHL1, NUDT1, TCERG1, MYB, SALL4, RBPMS, PRMT5, TOE1, BIRC5, ANXA3, RAD54L, LSM3, DHFR2, CHAF1A, DAXX, ERBB3, SNRPB, COPS6, FKBP3, BRIX1, CENPE, EXOSC8, PHGDH, RECQL4, POLD2, EXO1, ORC1, SNRPF, SRSF3, LRIF1, TCOF1, NME1-NME2, SUMO1, CDT1, ERCC5, PFDN6, SNRPA, WDR77, CDC7, WRN, DHCR24, PNP, ITGB3BP, CXADR, MRPS12, PLSCR1, FEN1, MTHFD1, PSMA6, STX3, RAD9A, SNRPE, SYNCRIP, PAK1, FBL, BAG6, FBP1, BYSL, HSP90AB1, HMGB1, BUB1B, SNRPN, HNRNPK, PSMD11, MSH3, ATIC, RFC4, RASL11B, HSPA8, PFN1, CASP9, H2BC4, CHEK2, FUBP1, RAD51, GNL3, CDC25C, MYC, DCTPP1, TP53, COPS3, DPPA2, PA2G4, HMMR, FUS, TUBA3C, MCM3, CEBPZ, NFKBIB, LSM6, SPAG5, VAMP8, FOXO4, HMGA1, ZNF281, RPA2, SP1, POLD1, ZFP42, LSM7, PAK3, RUVBL1, PSME3, GEMIN7, BCL2, EXOSC7, EXOSC3, DAZAP1, HSPE1, TGIF1, CCNA2, DSCC1, NACC1, SIRT1, MYBBP1A, SMN1, OTX2, UNG, PHB1, MSH6, ZNF165, NPM1, LSM1, HDAC2, RFC2, XRCC5, CKS1B, SRSF2, MT1G, POP5, MSH2, CDA, RPP40, ACTA1, ANP32A, TRIP13, LSM4, MNAT1, CCNB1, BCCIP, PARP1, WEE1, CCND1, KIT, SLC19A1, HPRT1, LUC7L3, MYBL2, DDX11, SUPT3H, GEMIN6, AURKB, BIK, SOCS1, MCM6, RPA3, NUP50, CTBP2, PTMA, NPPB, MCM10, POLR1D, GDF9, CDK1, TPX2, TRIM28, PPAN, ORC6, NLE1, PELP1, CDC45, HNRNPAB, PPID, PCNA, PMF1, PPM1B, RPA1, TK1, EWSR1, LSM5, RND1, LCK, AIMP2, KAT7, GEMIN2, STRBP, TIMCC, VASP, CCNE1, MCM2, PHF10, HDAC1, NTAQ1, HSPD1, WDR33, PBX1, GADD45A, EXOSC9, MATK, STIP1, TMSB4Y, PSMA3, PIAS2, CHEK1, TNNI3, UNC119, GTF2H2, U2AF1, RCHY1, STXBP2, CCNB2, DIAPH1, ELAC2, KPNB1, SMARCAD1, HAUS1, CDK7, ARL4A, MBD2, MUTYH, MRM3, ARMC6, RFC3, TDP2, PALS2, PNN, CKS2, POLQ, APEX1, PCYT1B, SNRPD1, ZNF593, AURKA, WRAP73, PASK, PSIP1, POU5F1, TRAIP, BLM
Column: gkp942_nar-01243-met-k-2009-File014.xls-Table_S3-Unnamed_50
Caption: [Supplementary Data]

Genes (277): PTPN6, GEMIN7, RCHY1, LSM5, PMAIP1, PCYT1B, RPA3, RAD54L, HDAC2, SNRPA, NUP50, TCOF1, MCM4, COIL, SALL4, NANOG, DIAPH1, SMARCC1, SNRPE, CENPE, TP53, POP1, SNRPB, POU5F1, NOP56, CDT1, DHCR24, MSH6, EXOSC3, ELAC2, RPP40, TMSB4Y, AATF, PFDN6, BAK1, ANXA2, GMNN, VASP, HSPD1, PFN1, CCNB1, SRSF3, DDX11, CKS1B, RIF1, CEBPZ, GADD45A, POP7, STIP1, ANAPC1, EWSR1, CXADR, POLR1D, RECQL4, GTF2H2, SMNDC1, PSMA3, HNRNPK, PA2G4, SPAG5, KPNA2, GEMIN6, LUC7L3, ANXA3, HSPA9, RAD9A, PLSCR1, EXOSC9, EXO1, SP1, MYC, PAK3, MCM2, PSIP1, LSM1, PNN, CHEK2, MNAT1, CDC7, CTBP2, ERCC5, DAXX, APEX1, PSME3, PIAS2, WRN, TK1, CDC45, SLC19A1, SOCS1, WDR77, PELP1, CDA, SSB, EXOSC8, SUPT3H, CCNA2, NPPB, CCNE1, ORC6, MCM6, CKS2, HDAC1, PLPP2, AURKB, CDC25C, ZNF165, MUTYH, WRAP73, POLD2, FBP1, SYNCRIP, POLQ, DHFR, MRPS12, AIMP2, TRIP13, CASP9, SNURF, TMPO, DCTPP1, POLG2, STXBP2, TNFRSF8, HAUS1, LSM4, GRB7, PBX1, HMGA1, MCM10, OTX2, MSH2, PRMT5, DAZAP1, PHB1, ATIC, RFC2, TDP2, SIGLECL1, LSM3, UNG, BCL2, MRE11, CRIPTO, PPAN, SET, FBL, RND1, SMARCAD1, SNRPF, SNRPC, FUS, MYB, NUCLEOLIN, NOP58, HPRT1, NME1, PPM1B, BCCIP, NPM1, KAT7, APOE, XRCC5, HSPA2, ZNF593, NTHL1, TCERG1, PHGDH, PSMD11, SMN1, PRNP, NOLC1, CHAF1A, PPID, MBD2, TRIM28, FUBP1, VAMP8, BUB1B, RBM14, MCM3, LSM6, NUDT1, CCNB2, BIRC5, PARP1, SIRT1, STXBP3, WDR33, RFC4, RFC3, UNC119, RPA2, PAK1, ERBB3, MYBBP1A, POLD1, CDK7, HMGB1, POP5, TNNI3, MCM5, PMF1, BAG6, MYBL2, ORC1, POLR1C, RPA1, BRIX1, ZFP42, KPNB1, RUVBL1, PTMA, PXN, HNRNPAB, TPX2, NFKBIB, SRSF2, HSPH1, U2AF1, BYSL, COPS6, ARID3B, GDF9, CCND1, TOE1, MT1G, WEE1, ORC2, FOXO4, MATK, LCK, PASK, SEPHS1, LSM7, HSPA8, CASP6, AURKA, STRBP, NACC1, BIK, GAR1, SNRPN, NUP153, HSPA14, ACTA1, KIT, HSPE1, BLM, MSH3, HSP90AB1, RBPMS, FEN1, SNRPD1, GMPS, COPS3, PCNA, GPRIN2, CHEK1, SUMO1, ANP32A, DNMT3B, FKBP3, ITGB3BP, HMMR, RFC5, RAD51, GOT2, PHC1, SRSF1, ARL4A, ZNF281, STX3, MTHFD1, TARBP2, PHF10, PSMA6
Column: gkp942_nar-01243-met-k-2009-File014.xls-Table_S3-Unnamed_53
Caption: [Supplementary Data]

Genes (15): TUBA3E, DPPA2, H2BC13, MT1H, SEPHS1, STXBP2, CTBP2, DDX11, SUMO1, PAK1, NFKBIB, TUBA3D, CC2D1A, DHFR2, CKS1B
Column: gkp942_nar-01243-met-k-2009-File014.xls-Table_S3-Unnamed_56
Caption: [Supplementary Data]

Genes (267): PPID, MYB, PARP1, DAZAP1, HNRNPK, PTMA, ELAC2, VAMP8, HDAC1, HNRNPAB, LSM7, GMNN, MCM5, PLPP2, ANAPC1, FUBP1, NUCLEOLIN, XRCC5, PASK, PPM1B, POLR1D, CDC7, NTHL1, PBX1, SIRT1, UNG, BRIX1, TNFRSF8, PHC1, MSH3, PPAN, ORC6, PHB1, PNN, SPAG5, CENPE, LSM4, AIMP2, PTPN6, WRN, POLR1C, RAD51, GEMIN7, KIT, SYNCRIP, UNC119, GMPS, PSMA3, RPA3, GPRIN2, PHF10, GAR1, BLM, U2AF1, SALL4, CASP9, ANXA2, DNMT3B, RPA1, PAK1, MRPS12, PRMT5, ANP32A, MYC, LSM3, ATIC, LUC7L3, POLQ, SIGLECL1, SNRPC, SOCS1, EXOSC3, ORC2, MRE11, SRSF2, KAT7, GDF9, MATK, MSH2, PSMD11, ZNF281, STXBP2, TDP2, MUTYH, NUDT1, TCOF1, BYSL, AATF, POP5, PRNP, CDA, HSPA14, FEN1, RCHY1, VASP, TNNI3, SNRPN, PELP1, OTX2, BUB1B, LCK, RPP40, PMF1, KPNB1, POLD1, MBD2, HMGA1, GRB7, TCERG1, PCYT1B, ANXA3, NANOG, SSB, SRSF3, PSME3, CRIPTO, AURKA, PAK3, TMPO, PHGDH, PFN1, NOLC1, ARID3B, BCL2, COIL, PFDN6, MT1G, HMGB1, SMARCC1, PCNA, HSPE1, FKBP3, CKS1B, CKS2, NPPB, NPM1, NME1, TARBP2, ZNF165, SMNDC1, TK1, CDC45, EWSR1, TPX2, MCM4, MCM10, APEX1, MYBL2, CCNB2, RFC4, FOXO4, SNRPA, MNAT1, MSH6, DAXX, PLSCR1, DHCR24, MTHFD1, SP1, LSM5, HDAC2, STRBP, EXO1, SNRPE, EXOSC9, TOE1, TRIM28, MCM6, COPS3, LSM1, ORC1, LSM6, RAD54L, SNRPD1, MYBBP1A, HPRT1, CXADR, WDR77, HSPD1, SLC19A1, POP1, ZNF593, RND1, SRSF1, SUPT3H, POU5F1, HSP90AB1, CDT1, CCNA2, FBL, DHFR, NUP153, TMSB4Y, BCCIP, ACTA1, HSPA2, FUS, RFC5, POLG2, BIK, BAG6, CCNE1, TP53, SET, SNURF, PSMA6, GOT2, STIP1, CASP6, AURKB, HSPA8, RUVBL1, BIRC5, PA2G4, GADD45A, NOP58, PXN, PMAIP1, SMN1, GEMIN6, TRIP13, DDX11, RIF1, RAD9A, MCM2, RBM14, EXOSC8, RPA2, HSPH1, KPNA2, CCNB1, SNRPF, APOE, NFKBIB, ZFP42, GTF2H2, ARL4A, SMARCAD1, RFC3, CDK7, PSIP1, RBPMS, ERBB3, CHAF1A, CHEK2, WEE1, POLD2, DIAPH1, HSPA9, STXBP3, STX3, RECQL4, CEBPZ, MCM3, BAK1, RFC2, FBP1, CDC25C, NUP50, CTBP2, CCND1, SNRPB, PIAS2, NOP56, CHEK1, COPS6, ITGB3BP
Column: gkp942_nar-01243-met-k-2009-File014.xls-Table_S3-Unnamed_64
Caption: [Supplementary Data]

Paper: PMC2817484
